Paper: PMC12974450
Gene lists read by software from the paper's tables and supplementary files (Rummagene). Names were converted to human gene symbols, whatever the organism studied; row order is not kept.

Column: pnas.2516774123.sapp.pdf-0-150_2
Genes (9): PPM1K CD48 IFIT1 OAS1 NR4A1 TNIP3 CIMAP1B IL1RN EGR1

Column: pnas.2516774123.sapp.pdf-0-Unnamed_1
Genes (26): OLR1 DBI BCL2A1 S100A1 HLA-DRA CD9 PADI2 RGS16 NACA FABP3 CD83 IL4I1 SLC1A3 CD74 WIPF3 CXCR4 DDIT3 PLA2G7 S100A4 RASGEF1B SCIN EDN1 LGMN SLC11A1 TNFSF13B GPX1

Column: pnas.2516774123.sapp.pdf-1-0_5_2
Genes (6): SLC11A1 LGMN EDN1 CXCR4 PLA2G7 IL4I1

Column: pnas.2516774123.sapp.pdf-2-Unnamed_3
Genes (7): GPR183 CEBPB IER3 PLD4 SAT1 PPP1R15A CSRNP1

Column: pnas.2516774123.sapp.pdf-2-Unnamed_8
Genes (6): NR4A2 SAT1 IER3 CCL4L2 DUSP1 CEBPB
